Paper: PMC13690697
Gene lists read by software from the paper's tables and supplementary files (Rummagene). Names were converted to human gene symbols, whatever the organism studied; row order is not kept.

Column: 41420_2026_3270_MOESM2_ESM.docx-0-Name
Genes (5): FASN, GAPDH, GPX4, SLC7A11, SREBF1
